Paper: PMC8718733
Source: Rummagene, which extracts columns of genes from supplementary tables. Genes are given as human symbols even where the study used another organism, and not in the table's order.

Column: mmc3.docx-0-Gene
Genes (60): SMAD6 MYH11 TGFBR2 MYH10 NOTCH1 COL3A1 COL5A2 SMAD4 TGFB3 COL4A1 PKD2 ACTA2 ULK4 EFEMP2 VCAN TGFB2 LTBP3 UPF3B COL9A1 COL5A1 COL1A1 COL4A5 JAG1 MAT2A FBN2 COL11A1 ELN SLC2A10 CLU SMAD3 MYLK ENG CBS PKD1 MED12 FLNA ACVRL1 PLOD3 ARIH1 PLOD1 SMAD2 COL9A2 TGFBR1 PRKG1 EMILIN1 DES FBN1 BGN SKI COL1A2 HCN4 LOX B3GAT3 GATA5 PDE3A MFAP5 FOXE3 GJA1 ADAMTS10 COL18A1
